Paper: PMC3788802
Source: Rummagene, which extracts columns of genes from supplementary tables. Genes are given as human symbols even where the study used another organism, and not in the table's order.

Column: pone.0075406.s001.docx-0-Table_S1_Summary_of_gene_expression_changes_in_HPV-negative_C33A_and_HPV-positive_SiHa_cells_following_treatment_with_10µM_PA25
Caption: the siRNA screen is described in detail in Supporting Information (Statistical Methods S1 in **File S1**)  This file contains Figure S1-Figure S4, Table S1-Table S4, and Statistical Methods S1. Figure S1, Scatter plot showing effects of PA25 on gene expression of cell cycle and DDR genes in the HPV-negative C33A cervical cancer cell line and in the HPV16 positive SiHa cervical cancer cell line. A total of 7 genes were found to have altered expression in both cell types with only a single gene difference between both. Also see Table S1 in File S1. Note similarity between the two graphs for comparison to Fig. 3B and Table 1. Figure S2, FACS analysis was conducted on cells treated with vehicle (control) or with 10 µM PA25 for 48 h. Values indicated are the % Total cells within the relevant cell cycle period. Figure S3, Control data showing the resulting control mean and SD’s from each of the experimental days from siRNA screen. Figure S4, The coefficient of variation values are well below 5%, and fairly consistent across all experimental days. Table S1, Summary of gene expression changes in HPV-negative (C33A) and HPV-positive (SiHa) cells following treatment with 10 µM PA25. Table S2, CVs for Each Experimental Day. Table S3, All 240 Genes in Dharmacon DDR siRNA Library. Table S4, PCR primer sequences for 22 DDR genes employed in matrix for verification of siRNA specificity. Statistical Methods S1, Control Ct values (Step 1) and Experimental Ct values (Step 2).(DOCX)  Click here for additional data file
Genes (9): ERCC4, ERCC5, RAD51C, ERCC3, RAD51D, RAD51B, XPA, XRCC4, LIG3

Column: pone.0075406.s001.docx-2-RAD50
Genes (29): FEN1, IP6K3, POLE2, GTF2H4, TCEA1, RAD54L, APTX, TDG, RAD18, APEX1, TDP2, POLE, ATF2, RUVBL2, WRN, GTF2H5, TOPBP1, DDX11, ALKBH2, SIRT1, RTEL1, PRKCG, MDC1, KAT2A, RPA1, FANCC, UBE2B, VCP, TREX1

Column: pone.0075406.s001.docx-2-POLK
Genes (24): NEIL1, DLGAP5, RPA2, FANCE, HINFP, SMC6, RNF8, NEIL3, RECQL5, RBBP8, ABL1, EME2, MSH6, MMS19, UBE2A, POLN, XRCC4, CCNH, MNAT1, PRMT6, EXO1, XRCC2, TP53BP1, TP53

Column: pone.0075406.s001.docx-2-ADPRTL3
Genes (27): GTF2H2, MSH4, FANCG, NEIL2, MUS81, UIMC1, POLG2, GTF2H1, TRIM28, ERCC5, DCLRE1A, XRCC1, MSH3, RECQL, REV1, TENT4A, SOD1, UVRAG, UNG, ATR, HELQ, RAD51D, KAT5, XAB2, YBX1, TREX2, CSNK1D

Column: pone.0075406.s001.docx-2-POLA
Genes (28): UBE2V1, NTHL1, PCNA, ATM, LIG4, RAD9A, GTF2H3, POLD1, POLQ, SMC1A, MGMT, ALKBH1, RAD51C, ALKBH3, ATRX, DDB2, EME1, UPF1, MSH5, DMC1, FANCF, BAZ1B, POLL, ERCC2, PARG, POLB, CDK7, TADA3

Column: pone.0075406.s001.docx-2-PMS1
Genes (28): CSNK1E, SMC3, IGHMBP2, BRCA1, BRIP1, PMS2, TRIP13, TOP2A, POLM, RAD52, HUS1, REV3L, HMGB2, SETMAR, RPS27L, XPC, DNA2, FANCD2, PRKDC, PARP2, GADD45A, RAD17, TYMS, POLI, FANCL, PER1, MAD2L2, FANCM

Column: pone.0075406.s001.docx-2-C7ORF11
Genes (26): PARP1, MLH3, FAN1, CDKN2D, CHAF1A, CIB1, DDB1, DNMT1, RPA3, HMGB1, LIG1, SPO11, RAD51, ERCC8, ERCC6, USP1, RECQL4, EYA1, MPG, RAD54B, RAD1, BTG2, TNP1, RDM1, MSH2, CNOT7

Column: pone.0075406.s001.docx-2-CHEK2
Genes (28): ERCC3, MTOR, OGG1, MRE11, ATXN3, GADD45G, ATP23, DCLRE1B, RAD23B, LIG3, EYA3, SLX1A, RRM2B, FANCB, DCLRE1C, CETN2, TDP1, MLH1, MBD4, NUDT1, RAD23A, RNF168, TP73, XPA, POLH, MEN1, PRPF19, MUTYH

Column: pone.0075406.s001.docx-2-FANCA
Genes (26): CHEK1, RAD51B, ERCC4, SMUG1, RAD21, XRCC5, ATRIP, POLG, BRCA2, APEX2, DUT, BLM, RRM2, UBE2N, UBE2V2, NPM1, RPA4, CLK2, XRCC6, ASF1A, H2AX, ERCC1, XRCC3, PNKP, BABAM2, UNG

Column: pone.0075406.s001.docx-3-Gene
Genes (22): ATM, ATR, PCNA, RPA2, RAD1, FEN1, SET, FANCL, HMGB2, TREX1, XRCC4, RAD17, HMGB1, RAD9A, LIG1, POLH, RAD18, MRE11, CDC45, NBN, RUVBL2, NME1
